Paper: PMC12317507
Source: Rummagene, which extracts columns of genes from supplementary tables. Genes are given as human symbols even where the study used another organism, and not in the table's order.

Column: 12885_2025_14452_MOESM1_ESM.xlsx-a_227_proteins-Protein
Genes (202): A2M, A2ML1, ABCB4, ACTBL2, ACTN1, ACTN4, ACTR3, ADSS2, AHCY, ALB, ALDH1A1, ALDH3A1, ALDH9A1, ALDOA, ANXA1, APEH, ARG1, ARHGDIB, ARPC4, ARPC5, ATP5F1B, AZGP1, BPGM, BPIFB2, BRF1, C3, C4A, CA6, CALML3, CALU, CAP1, CAPG, CAPN1, CAPZA1, CAPZB, CAT, CDC5L, CES2, CFB, CKMT1A, CLU, CORO1A, CP, CRNN, CST1, CST2, CST3, CST4, CSTB, CTSG, CTSZ, CXADR, DCD, DDT, DMBT1, DSC2, DSC3, DSG1, DSG3, DSP, EEF1G, EEF2, ENO1, ERO1A, ERP29, EZR, FABP5, FGA, FGB, FKBP1A, FLNA, GANAB, GAPDH, GLUL, GOT1, GPI, GRIN2D, GSN, GSS, GSTP1, H1-3, H2AC20, H2BC14, H2BC26, H3-3A, H4C1, HBA1, HBB, HP, HSP90AB1, HSPA1A, HSPA5, HSPA8, HSPB1, IDH1, IGLL5, IL18, IL1RN, IQGAP1, JCHAIN, JUP, KLK1, KRT1, KRT10, KRT13, KRT14, KRT16, KRT17, KRT19, KRT2, KRT4, KRT5, KRT6A, KRT6B, KRT8, KRT9, LCP1, LDHA, LGALS3, LGALS3BP, LMNA, LPO, LTA4H, LTF, MBNL1, MDH1, MIF, MMP9, MPO, MSN, MUC5B, MUC7, MYDGF, MYH9, MYL6, MYORG, NAPRT, NCCRP1, NCKAP1, NME2, NPEPPS, NPHP3, P4HB, PARK7, PDIA3, PEBP1, PFN1, PGAM1, PGD, PGK1, PGLS, PIGR, PIP, PKM, PLS3, PPIA, PRDX1, PRDX2, PRDX6, PRSS3, PRTN3, PSMA1, PSMA2, PSMA5, PSMA6, PYGL, RAB11B, RAN, RETN, RPS27A, S100A8, S100A9, SEMA3F, SERPINB1, SERPINB3, SERPINB5, SFN, SH3BGRL3, SMARCAD1, TALDO1, TF, TGM3, TKT, TPI1, TPM4, TTR, TXN, TXNDC17, TYMP, UBA1, VAMP7, VAT1, VCL, VCP, VIM, WDR1, WSCD1, XPNPEP3, YWHAB, YWHAE, YWHAZ, ZG16B
